Paper: PMC6588353
Gene lists read by software from the paper's tables and supplementary files (Rummagene). Names were converted to human gene symbols, whatever the organism studied; row order is not kept.

Column: v1.xml-Table_2-Mutations; v1.xml-Table_3-Characteristic_Mutation
Genes (15): APC, ATM, BRAF, CTNNB1, ERBB2, ERBB4, FBXW7, GNAS, KDR, KRAS, NRAS, PIK3CA, PTEN, SMAD4, TP53
